Paper: PMC5651538
Source: Rummagene, which extracts columns of genes from supplementary tables. Genes are given as human symbols even where the study used another organism, and not in the table's order.

Column: DataSheet1.XLSX-96_MM-Human_homologues_AAGs
Caption: 169 (DM), 555 (SC), 331 (CE), and 96 (MM) human-orthologous AAGs were collected (Table **S1**)  List of 1,460 curated aging-associated genes (AAGs) across five organisms  Click here for additional data file
Genes (96): KL UCP2 NEIL1 RAE1 POLA1 GHR TERT RICTOR NFKB1 GPX4 CDKN1A ERCC1 PARP1 POU1F1 GRN CAV1 RPS6KB1 BAX EPS8 ERCC2 SIRT7 ADRA1A EIF5A2 HTRA2 GHRHR MSH2 NUDT1 MTOR STUB1 XRCC5 KCNA3 SHC1 BUB1B COL1A1 EEF1E1 CDC14B ADCY5 SIRT1 BUB3 PAWR CAT ARHGAP1 XRCC6 ATM COQ7 HELLS POLG IGF1R LMNA ZDHHC13 MYC HTR1B PRDX1 ERCC4 CDK7 HNRNPD TOPORS EFEMP1 APOE TERF2 TRPV1 CEBPA RNASE7 SLC13A1 RBM38 RNASE8 XPA CHEK2 TPP2 FN1 IRS2 PPM1D SURF1 FOXM1 MCM2 PPARG PLAU AKT1 SIRT6 HTT GSTA4 SOD2 IKBKB PAPPA MGAT5 UBD PTEN SQSTM1 PRKAR2B NOS3 IGF1 CEBPB NCOR2 CLOCK IRS1 ZMPSTE24

Column: DataSheet1.XLSX-169_DM-Human_homologues_AAGs
Genes (167): PDE4B HDAC1 EDEM2 ABCC4 TRDMT1 STK11 PRDX2 ULK1 EEF1A1 BZW2 GCLC ACVR1B NF1 AKT3 PPP2R5E TSPO GIPC1 PCYT1B PCBP4 XDH PIK3CD PEX16 DHX9 PYGL DGKI GCLM SLC25A14 PDE4C PYGM BMP4 PCMT1 ME1 RPIA PRKN AKT2 KEAP1 TXNRD2 DGKZ AP3D1 PINK1 PIK3CB YWHAE MAPK14 PRKACG RBP7 FABP9 SGCD EZH1 EIF4EBP3 SDHB CBX5 PPP2R5A SCYL1 ME2 MAN1C1 CERT1 BZW1 MAPK12 SIRT2 PARK7 MTOR PDE4A APOD ETFB PRDX5 PDE4D SGCG CBX3 PIK3CA FLNA HOOK2 PRDX1 TSPO2 EED NDUFB5 PYGB SIRT1 HOOK1 AP3B1 VPS41 STIP1 SNAI2 RPS6KB1 STAT5A KCNAB2 MAPK13 MAN1A2 FABP3 UQCRB EIF4EBP1 MAPK10 FABP5 EIF4EBP2 CTH ATP6V1H SURF1 PARL GPC6 HPGDS ACVR1C SIRT6 AKT1 PCYT1A PRKACB CAT HDAC2 FLNB ME3 HSPA5 EEF1A2 TSC2 PMP2 AP3M1 MSRA GYS2 AP3M2 STAT6 RPS6KB2 HOOK3 STAT5B PRKACA ATG7 NDUFS7 MAN1A1 CBX1 FLNC HSPB2 DMD KCNAB3 PTEN FABP4 NDUFS1 SGCZ PCBP2 SH3RF1 CRABP2 PCBP1 ILK GIPC3 PCBP3 G6PD VPS18 PPP2R5B CDK5 SOD2 GPC4 GIPC2 GYS1 MAPK8 ULK2 RBP2 FABP12 MAPK11 COQ2 EZH2 AOX1 TGFBR1 UTRN GABARAP VPS33A SDHC AP3B2 BMP2 SLC25A30 FABP7 CRABP1 MAPK9

Column: DataSheet1.XLSX-331_CE-Human_homologues_AAGs
Genes (327): H4C3 TPH2 RBP7 AP1S3 TULP2 AQP3 ALDOA ACO2 RBP2 STX1A GSTA2 PCSK2 PAK3 SLC36A1 CAT PABPC3 PABPC1 TACR3 ACSL1 EEF1A1 AP1S1 EIF4E1B SLC2A11 CHD5 PRKCD BUB3 RIMS2 ITCH PDPK1 DEGS1 SLC2A3 SLC2A4 PRKD1 CYCS AKT2 BRAF PPFIA4 PBX4 RTN4IP1 SIRT4 RPS6KB1 CHD4 PPFIA1 TBP SACM1L PRKAA2 H4C7 MAP2K2 RIMS1 CNOT6L SLC2A9 SOAT1 ACHE UGCG BTRC AGO3 PBX1 PRKD2 MCCC2 CHRFAM7A MAPK3 EZH2 FOXA1 LMNB1 AGO1 MAPK1 GNAT3 YWHAQ MAT2A TPH1 NOP2 GABARAP NRAS PPFIA3 ATP1A3 DEGS2 CAMK2B RPS6KB2 UQCRC2 MAP2K6 GNAL ALDOC CRYAA ARAF CHD3 GNAI2 ATP1A4 SLC2A7 STK3 SOD2 SLC9A2 DUSP7 HTR1A AQP9 SLC9A3 SLC13A5 PAK1 TACR2 GAD2 CRABP2 SNAP23 TARDBP HIPK3 MAPK10 ATP12A CNGA2 HTR1F CTH DLAT SCD5 EIF4A2 SMC4 GDI2 ULK1 PRDX1 IDH1 DUSP6 HTR5A SLC2A1 EZR DNASE2B CNGB3 TULP3 EIF4A1 SGK2 SGK3 SLC13A2 PAK2 SLC36A4 CHRNA7 TUB PRDX2 AKT1 FBXW11 STX2 RBM23 FABP3 ACSL5 PABPC1L HIPK1 ATP1A2 MKNK2 MAPK9 STX1B RORB SLC13A4 DUSP18 ILK MAP3K13 CERS5 CNGA3 SFN RAB7A GNAO1 SLC2A2 AQP10 CERS2 LMNB2 DCXR DGKI CANT1 ABCB7 LHX9 GNAI1 PPP3CA GNAT1 YWHAH DGKZ FABP7 EIF3F HTR1E SLC9A1 EP300 PBX2 RGS7 CDK7 EEF1A2 BCHE ARIH2 YWHAB TACR1 SLC13A3 GNAZ C8orf44-SGK3 PMP2 PABPC4L MAP3K12 CAMK2A GAPDH UCHL3 RAB10 FABP5 WWP1 SLC13A1 SLC27A1 TULP1 DUSP21 FABP9 CNGA4 ALG2 CREBBP ATP4A HRAS SOD1 SCD ARL8B LMNA HTR1D SLC2A14 PRKAB2 EEF2 H3-3B RBP5 RARS1 GNAQ SOS1 ARL8A EIF4E SLC9A4 CHAT PRKD3 PRKAB1 H4C8 FABP12 ATG4B LHX2 SLC25A44 MKNK1 ULK2 MAP2K4 PSMD11 TES CRISP2 MAP2K3 MAP2K1 CAMK2D PRKAA1 PABPC4 KIF17 DUSP14 CERS3 ATP6V1B2 ALDOB SKP1 GAD1 RAF1 GSTA1 ARNT2 PPP3CC DUSP9 MAPK8 ATP6V1B1 CHEK1 RPL7A SGK1 SLC36A2 RGS6 STK4 RACK1 CERS4 MECR ARNT NDUFAB1 UCHL1 CRYAB AP1S2 DNASE2 BLM SLC2A5 AGPAT5 TBPL2 HIPK2 SLC27A4 GNAT2 PRKCQ PPP3CB PRKAG1 GSTA3 RBM39 HCFC2 CNGA1 ACSL6 UGP2 CRABP1 FABP4 CERS6 YWHAZ ACOX3 STX3 GDI1 HTR1B PBX3 MSN UCKL1 DIS3 KRAS CAMK2G PLCB4 VPS33A CTSA PSMC1 RDX PPFIA2 ATP1A1 HSPA5 FAAH RNGTT ATG4A YWHAG AFG3L2 AKT3 PABPC5 AGO4 MAT1A SLC36A3 WWP2 OGT GNA11 GNAI3 SOS2 AGO2 ATP2A2 ATP2A3 ATP2A1 SIRT1 SDHA CNOT6

Column: DataSheet1.XLSX-555_SC-Human_homologues_AAGs
Genes (551): RPL10L PRDX2 SLC25A28 RAB5A H4C2 RAB32 ALDH2 YPEL2 RPLP2 RAB5B GNAT3 MDH2 H4C7 PDSS1 TALDO1 CDC7 MSH6 MAPK9 MAPK12 ALDH6A1 MAN1C1 SPG7 PFAS AFG3L2 H4C13 ACBD7 QPRT AKR1D1 GNA11 RAD51 RPL12 AKR1C1 PDHX EIF5B ACTL6B MRE11 PRMT1 RPS27 SLC27A3 RAB6B STK25 ATP5F1B HDAC2 GATB RAB21 SLC25A40 GOT2 RAB6C RPL36 PRKAR2B CBS RAB29 RRAGB SNX3 STK3 PRKACB ATP8A2 CYB5R2 NACA2 RRAGA ATP6V0A2 SLC27A2 ATP6V0A4 ATP6V1B2 FIS1 TIA1 YWHAZ RNASEH2A MRPL3 ATP8B4 PRPS2 UBE2F ALG3 RRAS2 SLC25A12 USP22 IMPA1 G6PD ABCC11 YPEL1 RPS16 RAB7A RPL19 WIPI2 RRAS FZR1 ALDH1A2 DBI NFU1 USP14 CHMP1B SLC27A6 PCSK7 PCSK1 RPL26 RPL37A FAP RPL34 NRAS PPAT MRPL36 H4C3 CCNB2 RPL6 AKR1B1 SLC25A4 RRM1 SLC25A32 ATP6V1A PRMT8 BIN3 AKR1C3 TAGLN3 MAPK3 RPS17 CHMP6 PGLS GYS2 ATG7 PRELID3A ATP8B2 SLC27A5 AP1M1 RPL7L1 GNAI3 SLC25A6 RPS27L IDH2 CHD2 ADSS2 ATP8B1 AP1B1 AP1M2 GPD1 LBR OGDHL SC5D DYNLL2 PRDX3 HSPA14 DNM1L SLC25A45 ALDH1A1 RPS10 RAB38 IDH1 SLC27A1 ALDH1B1 ALG12 PHB1 PDHA2 DDX3X RPS18 SLC66A1 OGDH RPL31 MTHFD1 SOD2 UBE2H RPS14 UQCRFS1 ATP5F1A ARL14 ATP2C1 PEMT AKR1C2 SLC27A4 ACSS2 RPL37 SUPT4H1 CHMP3 RPL10A H4C14 SLC25A31 ABAT CYB5B ADH7 MAT2A RPS4X CDK14 MAN1B1 CYB5R3 AMPD1 SIRT3 MPC1L RPL39 RAB5C PRKAR1B YPEL5 AP2B1 MTHFD1L SLC25A39 ATP1A4 NAA11 RPS3A LONP1 SHMT1 MTO1 SGTA HDAC1 NLK RAB9B RPL35 GABARAP UBA52 GOT1L1 STK4 DYNLL1 MRPS16 MRTO4 PRPSAP2 MAP1LC3C FH PTPA PRDX1 CSNK2A1 CHD1 PRMT3 EEF2 ATP1A2 SFN IDO2 PRDX4 IMPACT YPEL3 GNA15 TADA2B RPS7 DNM1 NMT2 RPS21 ATAD2 TVP23A FAU MAP1LC3B2 RPL10 RPS6 PTRH1 MAPK8 SNX12 RAB41 H4C6 ACSS3 GNAI2 RBBP7 GCLC APRT AK2 STK24 PSMC2 SUCLG1 THNSL2 TIAL1 NAA10 SMARCA5 FIG4 RPS8 GNAZ BTF3L4 GPD2 DDX11 PRKACA SLC25A20 HDAC3 YWHAE BTF3 RPL24 AKR1A1 RAB20 CDK19 SUCLG2 GNAQ RAB7B RAB22A GSK3B SLC25A29 ARL11 H4C12 TBC1D22A H4C5 CDK18 ATP10B YWHAB MSRA PRMT6 DPP10 CSNK2A3 RPS11 NPC1L1 USP5 COQ7 RPS29 MAPK15 MAPK10 DDX3Y HDAC8 PLS3 ABCC10 ACER3 RPL18 RPL9 MECR AKR1C4 MTOR CHD1L CYB5A PRKAA2 YWHAQ SRXN1 CDK8 DECR1 SLC25A37 CDK15 RPS12 PSMC3 ALDH9A1 ADH1B HCCS GSK3A SH3YL1 ABCC5 RPL13 RALB RPL13A BCS1L IDO1 PIK3C3 PRKX CS GNAT1 ATP10D H4C1 AMPD3 USP3 DNM3 YWHAH CHMP1A DNM2 ASF1B ATP1A3 KRAS RPL21 CLN3 GOT1 RPS25 TAGLN ADH1A MAD2L1 SGK3 PCSK4 ERCC4 UBC PSMC4 MSH2 STX1A IDH3G PM20D1 TXNDC8 ACSS1 RPL39L COQ5 ABCC12 UBE2M VPS25 ZNF622 RPS15A IMPA2 CYCS H4C11 YME1L1 RAB9A PISD RPL8 LARS2 GPD1L PSMC1 PHB2 ADH5 PSMA4 PRMT2 RBBP4 TOP1 UBB MAT1A ADH1C RPL26L1 ATP8A1 ATP6V1B1 TP53I3 HRAS TADA2A ATP6V0D2 MAPK14 NPC1 QRSL1 ADSS1 SUCLA2 ATP1A1 GART PDHA1 GABARAPL2 NSUN5 GNAT2 YPEL4 H4C8 AKR1B10 DHTKD1 ATP6V0D1 CNDP1 AMPD2 RPL7A ADH6 C8orf44-SGK3 SGK2 RPL15 RAB17 ALG5 GPT2 SOD1 FURIN DPP4 DHCR7 ATP2A2 KIFC1 GNAO1 TCIRG1 MAN1A1 PRPSAP1 H4C16 ATP2A1 ADH4 PECR NMT1 WARS2 FBP1 CSNK2A2 TXN RAD50 ATP2A3 CYC1 AMD1 RPL27 MAPK1 ACTR1B PRKAR1A IDH3A ALDH8A1 PMS2 H4C9 CYB5R1 MAN1A2 SLC25A47 CDC20 MRAS RALA SLC25A5 DDX4 PRPS1L1 DUSP12 PLS1 STK26 NEMF MAP1LC3B SMARCA1 ATP4A PNPO MPC1 FEN1 SLC25A13 COX11 H4C15 ABCC1 TM7SF2 ATP2C2 ATAD2B TOP1MT MAP1LC3A RPS4Y1 AKR1E2 RAB6A ALDH1A3 SIRT2 DPH1 TAGLN2 DLAT RPL23 CNDP2 ZDHHC20 AKR1B15 DECR2 IDH3B RAB24 SACM1L PRKAA1 RPS4Y2 VBP1 RPL35A RPL22 PRKACG GNAI1 ATP5F1C PRDX6 MAPK13 SHMT2 RRP8 RAB23 ATP6V0A1 DLD NFYB IARS2 GNA14 RAB31 YWHAG UCHL3 ELP3 AP2M1 USP13 CAT SUPV3L1 ATP10A PEX6 ACTR1A LCP1 CDK16 RPS26 ELP1 RPL22L1 PRPS1 EFTUD2 ASF1A ATP12A ALG10B ALG10 GPT RPL7 MAPK11 TBC1D22B H4C4 PRKAR2A RBM34 RPL18A FBP2 SGK1 UCHL1 GYS1 USP27X TPT1 RAB6D GABARAPL1 PSMC5 CDK17

Column: DataSheet1.XLSX-309_HS-Human_AAGs
Genes (307): ATF2 ESR1 FGF23 PARP1 TERT SST CREB1 PIK3CB TOP1 EEF2 C1QA CETP CREBBP ERCC8 LRP2 SSTR3 FOXO4 GSR TP53 GRN DBN1 GH1 SIN3A MAPT PROP1 SQSTM1 UBE2I E2F1 MXD1 BSCL2 SOD1 GCLM PIN1 RPA1 HDAC2 PEX5 BDNF RELA TAF1 MT-CO1 CCN2 BLM RAD51 EFEMP1 PPP1CA ERCC5 PPARGC1A BAK1 FGFR1 CNR1 NRG1 POLA1 HIF1A ATR LEPR IGF2 HSPA8 GTF2H2 INSR CAT MDM2 PTGS2 YWHAZ ADCY5 TOP2A TOPORS PTEN TERF1 FEN1 CBX7 PPARG PON1 IRS1 HSPA1B PTPN1 SUN1 PIK3R1 ERCC6 IKBKB NFE2L2 TERF2 IL6 NOG S100B FOXO3 PIK3CA ERCC3 HMGB2 APTX TXN HESX1 TCF3 CSNK1E SIRT3 FAS RGN SLC13A1 AGPAT2 EP300 PCK1 MYC HTT JUN SOD2 NGF HSP90AA1 IL2 JAK2 CHEK2 RECQL4 HSPA1A PML PRKCA PPM1D POLB MAPK8 ERCC1 MXI1 MAX PDGFRA PDPK1 CDK1 FLT1 GHR PTPN11 EIF5A2 NCOR2 STAT3 CDKN2A SDHC AKT1 PDGFB PTK2 POLD1 PMCH ZMPSTE24 IGFBP3 TOP2B BUB1B WRN FOS KL EEF1E1 TRPV1 LMNB1 TBP BRCA1 RICTOR CDKN1A HIC1 TP73 RFC4 SHC1 CLOCK PYCR1 UCP3 COQ7 SIRT6 ATP5PO TP53BP1 PRKDC HDAC3 FOXO1 HSF1 CDK7 FOXM1 GHRHR EMD PTK2B PRDX1 GSK3B TPP2 HOXB7 GSK3A SIRT7 XPA TFDP1 CLU GSTP1 SP1 TOP3B MAPK9 NUDT1 HELLS RET IL7R CACNA1A IL2RG HSPD1 GCLC HTRA2 BCL2 A2M UCP1 UCHL1 IRS2 CEBPA LEP PLCG2 EGFR MAPK3 PCNA H2AX NCOR1 SUMO1 UBB UCP2 BAX CCNA2 STAT5B TP63 LMNA NR3C1 BMI1 MAPK14 MIF DGAT1 NFKB1 TFAP2A MLH1 GPX1 GRB2 TRAP1 AIFM1 ERBB2 DDIT3 IGF1 BRCA2 AR ELN PCMT1 XRCC6 INS SPRTN JUND EPS8 IGFBP2 NBN DLL3 MT1E POU1F1 ERCC2 EPOR HOXC4 MSRA MAP3K5 PPARA PSEN1 IL7 RAD52 CTF1 RB1 BUB3 KCNA3 PDGFRB POLG GPX4 GSTA4 ATM SERPINE1 APOC3 CDKN2B TNF VCP ARHGAP1 NFE2L1 VEGFA EGF APEX1 GHRH RAE1 HSPA9 STK11 CEBPB NFKB2 CDC42 MTOR STUB1 BMAL1 FGF21 STAT5A EEF1A1 SOCS2 ABL1 PRKCD CISD2 APOE PLAU TGFB1 NGFR SIRT1 HBP1 CTNNB1 ERCC4 SNCG PAPPA GSS APP AGTR1 HMGB1 NFKBIA HDAC1 EGR1 MED1 XRCC5 IGF1R HRAS

Column: DataSheet4.XLSX-17223_Known_and_predicted_DTIs-Gene_name; DataSheet4.XLSX-17223_Known_and_predicted_DTIs-Gene_name_1
Caption: 6.81 × 10−72, one-side Wilcoxon test. The detailed DTI pairs are provided in Table **S4**  The detailed information of two drug-target interaction (DTI) networks (a global DTI network and a specific DTI network for FDA-approved or clinically investigational natural products)  Click here for additional data file
Genes (723): KMT2A PDPK1 KCNN3 PDE4D CSNK2A1 HRH3 SLC37A4 CA12 SOAT2 CAMK2B CHRNB4 MAOA FDFT1 PIK3CG PTPN22 RORC HTR7 NPSR1 NISCH CCNT1 CRHR1 DYRK2 APOBEC3G GRM3 JAK3 PTGES NT5E SLC22A6 CACNA1D MPG SLC5A4 PLIN5 EPHX2 HNRNPA1 ALK GABBR2 KAT5 SLC22A2 SLC47A1 KIF11 HTR3A FNTB CTSB CHUK ESR2 FGB HSD17B2 PTPN7 PDE3A ITGA4 PDE1B HSP90AB1 ADORA1 CASP3 GMNN SLC12A5 CTSL PDE10A ABCG2 HTR2B OPRM1 USP2 MAP3K11 GRIA4 F10 PIK3R1 KDM6B CLK1 GRIK1 TLR9 AGL HMGCR HTT PTGS1 ADRA2B SENP8 PTPN6 CACNA2D1 ABCB1 HTR1D CREBBP SOAT1 LCK HSP90AA1 MAOB F2RL1 GRK5 RAD51 EGFR CCR4 SENP6 DRD1 MAPK10 PFKFB3 AADAC CPB1 MAPK14 CNR2 MPO CCR5 MAPK9 ABCC1 BCR ADORA2B PTK2 CHRNA7 GSR SMO GAA PRKCH LMNA PRKCD HRH4 DYRK1B F11 GRIA2 ADK HRH1 GABRA2 MB AHCY GLA PCNA LTB4R NQO1 HSD11B2 AVPR2 PIK3CA NR4A1 ALOX12 HDAC1 ERBB2 FYN GAPDH RBP4 GABRR2 IMPDH2 CCNA1 KDM7A PNP SLC28A3 EPHB4 HDAC8 AVPR1A NLRP3 SULT1E1 SLCO1B1 FDPS AKR1C3 DRD2 MBD2 HSPA1A APAF1 HTR5A GABRG2 HSD17B3 PRKCZ BLM CAMK2D SLC10A1 CHEK1 H1-0 CACNA1H PYGL CDK5R1 GLI1 IKBKB AKR1C4 PDE1A GPR18 CHRNA3 CHRM4 CA2 SSTR1 CA3 WEE1 SIRT3 SRD5A1 PSIP1 ACP1 GABRA6 PARP1 DAO CXCR1 HRH2 P2RX3 CASP7 STK33 CHRFAM7A GABRR1 LTA4H ATM S1PR1 NR3C2 TAS2R31 TEK MT-ND4 NR1H4 PTP4A3 APEX1 KDM5C AKR1B1 F2 KDM4C CA1 TNKS CELA1 AR FASN ACHE TRPV1 LIMK1 SI PTGIR CDC25B KLK7 ADCY1 PRKCA SMARCA2 HTR6 MAP3K8 PDE3B DYRK4 IDE PPARG TNF ADORA2A AMY1A SPHK1 MCOLN3 CHRNB1 XBP1 PEPD KDM2A MT3 GPBAR1 TNFRSF1A CACNA1C GRIK5 NPC1 ITGAV NMUR2 CDK2 SHBG OPRL1 EGLN1 RELA MAPKAPK5 CES2 PTAFR PTPN2 NR1H3 SLC7A11 PHF8 CAPN1 CA13 CHRNA1 ADRB1 BRAF HRAS BARD1 OPRD1 CDK6 TDP1 RBBP9 GGPS1 CA4 MLN GRK4 PPM1A PIM3 STAT6 SLC28A1 ALPI SLC5A2 USP4 RAB9A MMP9 QPCT TACR1 ALPG TUBB2B HSF1 AHR PDGFRB GALK1 PTPN11 DUSP3 TUBB1 EED INSR HPRT1 GRK1 PDE6C HDAC6 PTGS2 FABP4 TERT ESR1 STAT1 PTGER2 HTR1B TPPP IL2 GSK3B CBR1 RGS12 THRB RIPK2 IRS1 UGT1A3 ESRRG CASP9 MAPT SLC6A1 PLCE1 COMT CA7 FBP1 P2RY2 GABRA4 TK1 GRM1 CTSE THPO RGS19 TRPM8 ADRB2 CDK5 FLT1 DPP4 CA9 PSMB5 MTNR1A GABRR3 DRD3 PIM1 NR1H2 PRKACA NR5A1 APP FGFR3 LTB4R2 KCNA3 FFAR1 ADSS2 SERPINE1 BRCA1 SLC6A2 HTR1F SIGMAR1 PADI3 SYK PDE6A GRK7 NOS1 CTSS PKN1 GPR35 FLT3 UGT1A1 SMN1 CA6 PRKACG RBBP4 XDH ODC1 EPHX1 NR3C1 CRHBP CHRM5 NOS3 MIF PIK3CB ELAVL1 BCL2A1 KCNA5 PREP FOXO1 CA5B PDE9A TPMT ACE ALDH1A1 DYRK1A SLC5A1 MMP1 FLT4 HTR2A CACNA1B P2RY4 PLIN1 SLC10A2 GRIA1 NOD2 PPP2R2A VEGFA CHEK2 AKR1A1 CCNE1 CFTR FABP5 PTPN1 MMP3 CCNB3 SAE1 RGS4 FABP1 KAT2B RORA THRA SLC22A1 HBB AKR1C2 FOLH1 PRKCG GABBR1 GBA1 SLC1A1 CTDSP1 MTOR PRKCE GPER1 PMP22 TUBB3 PRKCB GSTP1 FGFR1 GRM4 PTK2B PRNP MDM2 PNMT NOD1 MPEG1 HIF1A CTSK GANAB POLA1 GSTK1 GABRA1 XIAP UGT2B7 TOP2A NUAK1 MYLK RARA KARS1 ATIC NR2F2 ADRA1B GRM2 PAM MMP13 CDK4 IMPDH1 XPO1 AKR1B10 PDE5A ABL1 SLC16A3 NTSR1 PTBP1 PDGFRA ALOX5 HDAC11 SLC6A3 HKDC1 SLC28A2 PDXK TBXA2R CA5A MGLL ADRB3 P2RY11 TBXAS1 P2RX1 PKM AVPR1B ERN1 KDM4A ITGA2B KDR KCNH2 TNKS2 SLC6A11 MKNK2 ALOX15 RNASEH1 PGF TSHR GRM6 NFE2L2 ALPL AOX1 ABCC5 CTNNB1 GABRA5 POLB BCL2L1 MAP3K9 CDK9 ESRRA ADRA1D MDM4 BACE1 MAPKAPK2 SULT1A1 FABP2 TGM2 PTPRF PPARD BCL2 SRC RGS7 RET PLG MET SLC22A3 PDF PDE11A SLC18A2 NR1I2 PDE4B MAP2K1 HSD11B1 PDE6D ESRRB DUSP1 HCAR2 CES1 EIF4A1 UBA1 MMP8 TRPA1 TREH ADORA3 BAD RGS16 MCL1 P2RY6 MAPK1 ANPEP IGF1R UGT1A10 USP7 GRIK3 GRM8 FAAH RGS8 RPS6KA3 PPM1B OPRK1 PPP2R5A DHCR7 MMP12 HTR4 TLR2 KIT P2RY1 CHRM3 GALR3 GALE CASP1 NTRK2 TOP1 SENP7 TP53 PLK4 GPR55 CHRNA2 EBPL ROCK2 PRKD1 PSMB2 CTSD EIF4G1 CHRM2 SIRT2 CD38 PLA2G1B PADI4 NEK2 CDK1 HPSE CHRNA4 STAT3 HDAC3 NTRK1 OXER1 CHRNB2 EBP PLA2G2A G6PD CSNK2B VDR DRD5 SCN5A NOS2 DRD4 PGR RECQL ECE1 L3MBTL1 PSMB1 GSTA1 CASP2 JUN SLC22A12 MMP14 HSPA8 PLK1 DNMT1 FABP3 BCHE AXL AURKB HDAC10 EP300 GRIK2 PDE2A PTPRC SLC1A3 KDM4E MGAM EPAS1 CA14 HTR1E GRK2 JAK2 HDAC2 GRIA3 HSD17B10 PCSK7 ADRA1A DYRK3 CD4 PPARA ADRA2A EGLN3 USP5 AURKA ADRA2C NFKB1 HTR1A NR0B1 TYMS YWHAG CHRM1 ITGB3 GRIK4 GRM5 GRK3 SHH CCND1 ATP12A SLCO2B1 TTR DHODH MTNR1B ALDH2 HTR3E SMAD3 HSD17B1 VCP ABCB11 BBOX1 MMP2 TAAR1 DHFR RYR1 NCF1 MMP7 IDO1 APLNR SPHK2 MITF PDE4A BRS3 PTPRCAP ELANE PPP1CC UGT1A9 FFAR4 PGD GLI2 MAN2B1 GABRB3 NQO2 UGT1A7 GDA GLRA2 CNR1 S1PR4 TDP2 GABRA3 CALM1 AKT1 CTRB1 PDE7A FNTA HTR2C UBE2I HPGD UBE2N SRD5A2 CSNK1D TYR HASPIN NEK6 SLC2A1 PRKDC F3 SLC6A4 KISS1R AGTR1 GRK6 ATR GLO1 CTSV SLCO1B3 NOX4 GLRA1

Column: DataSheet4.XLSX-2408_Exp_ComNet_DB-Gene_name
Genes (485): MAP3K8 GABRB3 CHRNA2 CDK2 PSIP1 L3MBTL1 JAK2 SLC6A1 SLC28A3 CDK9 DYRK4 STAT3 HDAC8 ALDH1A1 ADRA1B NR3C1 GLA CA5B CSNK2A1 SLCO1B3 NUAK1 TDP1 AADAC TYR SCN5A BACE1 GSTP1 LMNA PIK3CB THRA CHRM4 PKM ESRRA IGF1R HTR4 GRM2 FABP1 USP7 CDC25B SLC10A2 EPHX1 HRH4 CREBBP IDE PYGL AGL MCOLN3 HTR1A CHRNB4 SLC7A11 AOX1 NOS3 KDM4C GLI2 ESRRB GRK2 POLB SRC SULT1A1 GSTA1 PPARD TYMS GABRR3 CA3 CCR4 FOLH1 CLK1 ADRA1A HNRNPA1 NOX4 JAK3 ALK ITGAV PLA2G1B CA9 BCR CHRM2 KCNN3 ESR1 ITGB3 TRPM8 MTNR1A PTPRF IMPDH2 SLC6A11 ESRRG MMP1 GDA USP2 AURKA SHBG ESR2 PLIN1 NQO1 FLT4 HRH1 TPPP DYRK1B HSD17B2 OXER1 ITGA4 KMT2A MITF TBXA2R PTGS1 PDGFRB PTPN7 NR1H4 ACE PTPN22 GPBAR1 CDK1 IDO1 PRNP KIT MMP12 HDAC3 PTPN2 PLCE1 MAPK10 CACNA1D GPER1 CA7 PTPRC NCF1 BRCA1 ADRA1D GABBR1 DRD2 HSPA1A CCNA1 CHEK2 PTP4A3 PTGER2 RAB9A CHRNA3 GPR55 MMP13 FABP3 GRIK3 ABCB11 G6PD GAA SLC6A2 HTR7 PDE5A MT3 PNP EPAS1 GLRA1 PRKDC F3 HTR3A PCNA GRIA1 SRD5A1 DRD5 DRD1 CXCR1 SLC10A1 CDK5 GSTK1 NMUR2 SIGMAR1 GMNN GBA1 CASP2 ALPL PCSK7 MCL1 IL2 VDR UGT2B7 PMP22 HSD17B1 OPRK1 PGR FBP1 FFAR1 CCNT1 PTGS2 BRAF HTR6 P2RY6 MYLK CA6 CHEK1 MT-ND4 GSK3B INSR MPO XDH ADRA2C HSD11B1 GABRA6 ADRA2A CA14 HTR1B AR RELA PRKCE F2 CHRNA1 HASPIN ACP1 NR1I2 GRIK5 BARD1 NFE2L2 HTR1D ADSS2 HPGD PPARG TAAR1 MAPT ADRB1 PDF CA1 SLC12A5 LTA4H SIRT2 MMP2 CHRNA4 PTK2 CHRNB2 GLRA2 ACHE CSNK2B TGM2 P2RY1 NEK2 ECE1 TOP1 MMP9 HPRT1 GPR18 DUSP3 GRIK4 OPRD1 ADRB3 CHRM1 PTBP1 ALOX12 EGLN1 SAE1 APLNR CHRM5 HTT PIK3R1 ADRA2B ALDH2 TBXAS1 GLI1 SLCO1B1 NOS2 EBPL GALR3 CA4 HTR3E BLM GRIK2 PPARA ABCG2 EGFR THRB HDAC1 P2RX3 ERBB2 PLK1 THPO HMGCR HTR2B SMAD3 IRS1 ADRB2 P2RY2 MPEG1 GABRG2 FABP4 EPHB4 MAP2K1 STAT6 STK33 HRH3 ADORA1 CA12 AGTR1 NEK6 AHR PDE3B CTDSP1 SLCO2B1 ITGA2B AKT1 AKR1B10 HKDC1 NFKB1 APOBEC3G GRM5 AURKB MAPK1 CAMK2B SLC22A1 ADORA2B HTR1E NR3C2 PRKCB H1-0 KCNA5 SENP6 PGF FLT3 HTR1F KDR QPCT ABL1 GANAB SLC22A3 PDE1B PDGFRA EBP TAS2R31 PDE3A RBP4 CTRB1 TSHR MTOR DYRK1A SENP7 NISCH NPSR1 GABRA1 TNKS NQO2 CDK4 KCNH2 MDM4 SMN1 PDE2A HCAR2 P2RY11 AXL TOP2A CTSB MAP3K9 PDE10A MAP3K11 SLC22A6 SLC6A3 CACNA2D1 AVPR2 TUBB1 DRD4 AKR1B1 MGLL APEX1 GABRA5 HTR2C SENP8 SLC28A2 GABRA2 CSNK1D ELAVL1 CA5A FDFT1 OPRM1 ABCC1 TLR2 MAPK14 PIM3 DYRK2 CHRNA7 FASN HDAC10 CACNA1C FFAR4 SYK PRKACA RORC SI GGPS1 PRKCA LIMK1 DHCR7 MMP3 DUSP1 PIK3CG RECQL SMARCA2 ALOX5 GRIA4 PDXK GABRA4 HDAC2 RGS12 HSD17B3 HSD17B10 TEK CCR5 MET PEPD LCK CBR1 TNF UGT1A1 CHRM3 CFTR UGT1A7 HTR2A HTR5A PTPN1 CA13 UGT1A9 HSPA8 GABRR2 HBB PLIN5 PFKFB3 CHRFAM7A GABRR1 CDK6 CDK5R1 ADORA2A IMPDH1 SRD5A2 PIK3CA MAOA GPR35 PARP1 FABP5 SLC6A4 GRM1 CHRNB1 DRD3 TUBB3 SLC28A1 DAO CASP1 CTSL EPHX2 MIF ADK TP53 KDM4E PIM1 P2RY4 GABRA3 NOS1 GAPDH MTNR1B BCHE S1PR1 F10 PKN1 XBP1 CASP3 CNR1 CNR2 TRPA1 NPC1 P2RX1 CA2 SULT1E1 GLO1 ABCB1 MGAM HIF1A MAOB KARS1 ADORA3 GABBR2 UBE2I ALOX15 TRPV1 CCND1 FABP2 DYRK3 CASP7 CAMK2D SSTR1 FDPS SIRT3 TNKS2 VCP PLK4

Column: DataSheet3.XLSX-Sheet1-Gene_symbols
Caption: we pooled 130 human-orthologous AAGs and 309 human AAGs and generated 411 AAGs (Table **S3**)  List of 411 essential human or human-orthologous aging-associated genes (AAGs)  Click here for additional data file
Genes (409): IL6 ATP4A PIK3CA SACM1L PCNA SOD2 S100B HOXB7 FOXO4 MAT1A APTX EPOR BAK1 FGFR1 ATP1A3 TNF MECR FABP9 FGF21 A2M RAD51 NCOR1 CAT MAPK9 TP53BP1 YWHAB SIRT2 FOXO1 RBP7 SLC27A1 EEF1A1 RPS6KB1 IGFBP3 LEPR SERPINE1 SUN1 TOP1 EEF1E1 PDPK1 UCP1 FAS RAD52 GPX1 ERCC8 ERBB2 ATP2A1 XPA MAP3K5 BDNF SPRTN GSR PLCG2 JUN PRKCA ABL1 TOP3B KL ATP12A KRAS EGF CTNNB1 PPM1D PPP1CA IGF2 NRAS DLAT MAPK1 RELA NOG TERF1 APEX1 FABP3 NFKBIA GNAI3 TP73 CISD2 ATP1A1 CDK7 TRAP1 TAF1 CDKN1A SIN3A GSK3A TCF3 DGKI MDM2 POLA1 AKT3 IRS2 CACNA1A RFC4 BUB1B UCHL1 IGF1R FABP4 RGN CRABP2 EZH2 PRKAR2B FOXM1 INSR MLH1 HSPA5 ERCC3 YWHAG BRCA2 HELLS LMNB1 SNCG MAPK8 XRCC5 PDGFRB UCHL3 ZMPSTE24 GNAQ POLB MAX ARHGAP1 JAK2 WRN FABP12 HSPA9 SSTR3 PTPN1 IKBKB STX1A PAPPA GSS POU1F1 PRKCD TP63 YWHAQ PLAU STK4 MAPK12 NGFR NR3C1 BLM RET HTT PRKDC HTR1B PIK3R1 HSP90AA1 SHC1 HSF1 HSPD1 MAPK14 NFE2L1 CLOCK NFKB1 IGF1 MAN1A2 GNAT1 IRS1 GYS1 SST GYS2 PROP1 UCP2 MXD1 CHEK2 IL7 ESR1 ULK2 CCN2 PDGFRA AGPAT2 E2F1 PMCH EEF2 MAPK3 ATP6V1B1 PSMC1 HOXC4 PEX5 PTGS2 TERT RB1 RICTOR PYCR1 NFKB2 GSK3B RPS6KB2 IL2 UBE2I ILK ATP6V1B2 GHRH MAPT RAE1 SQSTM1 SGK2 HMGB1 ATG7 NFE2L2 GPX4 ERCC6 ERCC4 DGAT1 FOS GHR RAB7A CDC42 EMD HSPA1B MED1 GTF2H2 BRCA1 POLD1 SOCS2 DBN1 SGK3 NCOR2 H2AX AIFM1 LEP GSTP1 HDAC2 AKT2 SP1 BAX BCL2 TOP2B GNAT2 TXN CLU UBB SIRT3 HRAS NRG1 ATP2A3 XRCC6 TFDP1 AR ATF2 LMNA RECQL4 FABP5 ULK1 PRDX2 TOPORS TFAP2A GABARAP PIN1 FGF23 GNA11 TOP2A ATR H4C3 BUB3 PRKAA1 CTH PCK1 HTRA2 HSPA8 CREB1 FEN1 GHRHR NBN PMP2 MAPK10 YWHAE PIK3CB GNAI1 HESX1 DDIT3 APOE EPS8 UCP3 ATP5PO SGK1 EEF1A2 STUB1 ELN VCP BMI1 ATP1A2 RPL7A CRABP1 AGTR1 GNAO1 MSRA COQ7 ATP2A2 CCNA2 SIRT7 CDKN2B SOD1 AKT1 PPARG STAT5A MYC NGF APOC3 JUND CEBPB SDHC EIF5A2 IL2RG EP300 CSNK1E CTF1 MXI1 HBP1 GNAZ MAPK13 GNAT3 GNAI2 GCLM HMGB2 CNR1 GSTA4 ERCC1 CBX7 C1QA CDKN2A STAT5B H4C8 PSEN1 SUMO1 ATP1A4 HDAC1 NUDT1 YWHAZ SURF1 TP53 CETP BMAL1 G6PD MSH2 HIF1A SIRT1 PARP1 LRP2 TPP2 PPARGC1A IGFBP2 SLC27A4 PRKAA2 MTOR GH1 PPARA STK3 TRPV1 EFEMP1 ERCC2 PDGFB PTK2B MT1E VPS33A DLL3 POLG MAT2A FABP7 SFN TBP EGR1 INS APP ATM PCMT1 KCNA3 CYCS STAT3 ADCY5 MT-CO1 PRKACA SLC13A1 CREBBP GCLC PON1 VEGFA MAPK11 GRB2 RBP2 YWHAH PRDX1 PTEN PRKACG FLT1 BSCL2 MAN1C1 MIF C8orf44-SGK3 CEBPA FOXO3 PRKACB MAN1A1 TGFB1 DGKZ STK11 IDH1 PTPN11 RPA1 IL7R TERF2 HIC1 SIRT6 HSPA1A PTK2 H4C7 GRN ERCC5 HDAC3 CDK1 PML EGFR AFG3L2

Column: DataSheet6.XLSX-54_AAGs-Table_S5_54_aging-associated_proteins_of_which_degree_were_higher_than_10
Caption: with connectivity larger than 10 in the global drug-target network of natural products (Table **S6**)  List of 54 aging-associated proteins of which degree (connectivity) were higher than 10  Click here for additional data file
Genes (54): GSTP1 TERT POLB FABP5 HSP90AA1 PARP1 MTOR CHEK2 IL2 RELA STAT3 TRPV1 TOP1 MAPT TP53 HTT EGFR G6PD BLM CDK1 ERBB2 MAPK10 PPARA PTPN1 APEX1 HIF1A HRAS PTGS2 HDAC2 JAK2 PRKCA NR3C1 MAPK14 PPARG CNR1 MIF NFE2L2 FABP4 RAD51 MAPK1 GSK3B TNF ESR1 PRKCD PRKDC AR IGF1R BCL2 PTK2 PRKACA PTPN11 LMNA NFKB1 HTR1B
